Gene lists read by software from the paper's tables and supplementary files (Rummagene). Names were converted to human gene symbols, whatever the organism studied; row order is not kept.

Genes (10): GAPDH, HPRT1, GUSB, YWHAZ, UBC, ACTB, TBP, TUBB, B2M, PPIA
Column: ijms-25-02907.nxml-Table_2-NormFinder; ijms-25-02907.nxml-Table_2-Pairwise_ΔCt; ijms-25-02907.nxml-Table_2-Unnamed_7; ijms-25-02907.nxml-Table_2-Unnamed_9; ijms-25-02907.nxml-Table_3-Gene

Genes (11): RPLP0, ACTB, YWHAZ, HPRT1, PPIA, GUSB, B2M, GAPDH, TBP, UBC, TUBB
Column: ijms-25-02907.nxml-Table_3-Accession_No

Paper: PMC10932218
